Source: Rummagene, which extracts columns of genes from supplementary tables. Genes are given as human symbols even where the study used another organism, and not in the table's order.

Genes (47): VNN2, S1PR4, CACNA1H, RPS6KA6, PDE7B, SENP2, GPR183, ESD, SCN3B, JADE2, CDC42BPA, CLIC2, FZD8, PDE1C, USP13, DUSP9, P2RX1, B4GAT1, PLXNA4, AK1, HK3, FCER1A, CACNA2D2, ABL2, SCN3A, MAP4K1, NUAK1, CAMK1D, PJA2, PDE1A, ITGA8, CACNB2, ITGA7, ITGA11, RAB31, CTSF, RDH5, AAK1, PLXNA2, GBP2, HERC5, KCNA5, HCK, BOC, CSGALNACT2, CDON, PDE1B
Column: ADVS-12-2406565-s001.xlsx-Table_S2-Table_S2_The_gene_list_of_novel_targets_prioritized_by_PandaOmics

Genes (48): MAPK10, NR4A1, ITGAM, CFB, JAK3, FCGR2A, TGFBR2, NR3C2, BTK, FPR1, NTRK2, ITGB2, KDR, AXL, LRP1, PTGER4, CASP1, EPHB2, PTGFR, PTGIR, DUSP1, ADRB2, TLR5, RXRA, PRKACA, PIK3CD, PPARG, TNFRSF1A, CNR1, C2, TLR8, MAP3K3, KAT2B, CTSS, NR3C1, IL7R, LRRK2, CD40, CTSK, AGTR1, MAPK11, CCR1, PIK3CA, MMP2, TNFRSF1B, NGF, ESR2, HCK
Column: ADVS-12-2406565-s001.xlsx-Table_S3-Table_S3_The_gene_list_of_high_confidence_targets_prioritized_by_PandaOmics

Genes (1649): GAP43, NCS1, TIMP1, MAF, SYNPO, IKZF1, GAB2, EGLN2, EBF3, NFKBIZ, SESN1, IRAK3, HK3, SERPINF1, UNC13D, FBXL7, GRIK2, CBX6, SGCD, HPR, ZFHX4, TRIM63, FUT7, RASGRF2, DIP2C, TMEM140, MFAP5, RERGL, ITGA7, ANOS1, CSTA, TMOD2, LMCD1, RNASE1, TTLL3, SNED1, MAP3K3, BRI3, COL10A1, CD74, ANKRD13A, RXRA, ARHGAP31, GIMAP4, MFAP4, TSKS, NKD2, MEF2C, DOCK11, PDLIM7, TF, LILRB2, ARHGAP4, MBNL1, RDH5, IQSEC3, PGM5, FMO1, CPQ, IRF4, RELN, ABTB1, NEURL2, LASP1NB, SLC19A3, CD28, TMEM255B, BTK, ZNF502, NCOA7, ACHE, FKBP5, NCAM1, PPARG, NPL, KLF11, SELP, ADAMTSL3, ABCA8, P2RY8, PSAP, TGM1, LTBP2, PLXNC1, CD99, SLC25A4, PNRC1, FLT1, CCSAP, HSD17B11, DUSP26, SCN3A, PLD1, STAB1, FCGR2A, DUSP1, PID1, DLG4, RYR2, WIPF3, TBX19, DPEP2, JSRP1, CASP12, PLBD2, RGS9, WNT10A, IRAG2, CXCL2, SUGCT, RNASE6, PDLIM5, FMNL3, DLK1, YPEL3, PDE2A, RAB12, GJA5, NGFR, LAPTM5, SYNE1, SFRP2, CCL11, FCGR2B, SOX10, STAB2, ITGB2, MYOZ1, RARRES1, WBP2, VSTM4, NPR1, JPH2, HOPX, CMKLR1, MEGF6, GPR68, TNFRSF1A, HS3ST2, STARD8, CDKN1C, DKK2, CALD1, KLF2, NEK7, MPDZ, NBL1, TIMP2, ATL2, CBS, SRPX, CCDC3, CLDN1, ROBO3, LACTB, SRGAP1, CPVL, GALNT15, LPP, MATN3, ITGA8, NR2F1, DPP8, MR1, AKT3, HUS1B, SIGLEC1, AFP, TBC1D2B, FMOD, DUSP9, GIMAP1, SYN2, LYVE1, WSCD2, UPK3A, EGFL8, NFE2L2, NEGR1, GPR146, CLCNKA, PLK3, FXYD1, HTRA1, CLU, ABO, EFHD2, MKNK1, PIM1, NKX2-8, LEP, WBP1L, DDX25, CH25H, EIF5A2, ADARB1, EHD2, PLN, CFL2, MRC2, CPNE8, FCHO2, ASPN, CACNA1S, TDRD6, P4HA3, SMPX, FRY, C3, KCND1, DOCK8, CDH23, MSR1, EIF1, GLUL, FOLR3, ADAMTSL2, COX7A1, LPAR4, HOXC9, LACC1, APH1B, IGSF6, P2RX1, DSTN, MYH13, MS4A14, C5AR1, TNFRSF1B, COL8A1, FAM153A, FZD1, HSPBAP1, SENP2, KIFC3, ALX1, AXL, GOT1L1, COL8A2, PPP1R12B, HSD17B14, DOCK10, ADAM19, RBFOX2, CPA3, NNMT, CCDC88A, CASP1, VNN2, KCNAB1, PON1, TAGLN, ENC1, S1PR1, CHL1, COXFA4L2, MSC, ALDOC, DHRS2, JUNB, CDH19, GRIN2A, ITM2A, NCF4, NPC2, NFATC2, CDH5, SCN4A, PIM2, MEF2D, LRRK2, NAALADL1, HSPB3, DDX43, ZNF383, PDGFRL, NRK, HAS1, NPY, VCAM1, OAZ2, GSN, HLF, WTIP, TMEM109, SLC4A8, ICAM5, TRIML2, CTNNA3, AAK1, ANKRD6, RAB3GAP1, PTGER4, CCL17, TNS2, PRKG1, KCTD9, PXDC1, PTAFR, CPEB1, NTAN1, SLCO3A1, RAPGEF3, USF2, COL6A3, LOXL1, SFMBT2, CHN2, COL6A2, OMD, S1PR4, GRAMD1B, MCAM, MYRF, PDE1B, CEBPE, CTSK, EZH1, PCSK2, PLCB2, MAST4, FCGR2C, NR5A1, MYO7A, NCF1, VENTX, UBA7, FXYD5, CACNA2D3, SORCS2, CD163, SLC1A3, HP, CD6, ZNF331, PDZRN4, CDIPT, LAIR1, PCMTD1, PECAM1, ADH1B, MILR1, BMP4, MAP4K1, CD40, TRABD2A, ABCA9, CILP2, ARHGAP25, DES, MYOZ3, IL3RA, GEM, ROBO4, SDS, RRAS, GBP2, ITGAM, KLHL4, RRAGC, ADD1, FLI1, ARHGDIB, XPNPEP2, KIF3C, GHR, CSF1, FERMT2, FYB1, WNT2B, PBX3, NACC2, GINM1, SIGLEC11, KIT, FOXP2, ZNF521, TLR8, TPM2, SCN7A, SPACA3, GJD4, ACSM5, NGF, GPR183, TRIM36, TXLNB, CST3, GAL3ST4, YBX3, GRB10, LRRC15, PDCD4, GRM8, NR4A3, MMP13, LGALS12, PDX1, TNFRSF14, EPAS1, LRRN2, TLR5, EMCN, TRPC1, ADRB3, CES1, VKORC1, TTC8, GPR137B, PARD6A, TNMD, ENPP6, ZDBF2, CD27, GRIP2, AVPI1, DDX59, ADGRG6, CPXM2, SLITRK5, ABCC9, APOA2, C1QC, GID4, CD52, DOK3, PPM1F, STEAP4, CPED1, PODN, LTBP3, RASL11A, EPM2A, IGSF9B, FABP4, NME8, HRK, SYDE1, CCR1, BOC, C1S, LIMS2, ZNF671, PJA2, FCMR, LRP1, SP110, PPFIBP1, ARRB2, HTR5A, EBF2, CPO, ADAM23, SCRG1, PDE3A, IGBP1, TDRD10, TCEAL2, HOXC5, CFP, SLC16A4, CLEC10A, SLITRK3, TMEM121, KIAA0513, TIMP4, PLSCR4, FGF8, TMEM132E, SETDB2, MAP7D3, THBS4, STX2, COMP, RAB29, ANTXR1, FKBP8, HECW2, CA4, HSD17B6, TRPV2, FST, AOAH, RGS2, NAGS, PRPH, PEPD, IQSEC2, C3AR1, SIGLEC10, GPR65, FAXDC2, CCDC102B, CD33, RAB11FIP5, CRB1, CRTC3, DPYS, GIMAP7, NDUFS4, MLXIP, PTX3, ACAA2, ARHGAP22, LMBR1L, XAGE2, BEST1, BST2, TUSC1, DMPK, RCN3, QSOX1, ADAMTS5, ACTN2, GADD45B, COL16A1, NUAK1, ALLC, SYPL2, PNMA2, PON3, OXCT2, PGM1, AIF1, ENOX1, FZD8, FHL1, SPI1, ICAM1, NLRC4, CFHR2, ARHGAP15, STMN2, VSIG4, ACAN, S100A9, FRMD3, STX7, FBXO32, SYNGR1, DSE, TLN1, ATOH8, ECEL1, HLA-DQA1, GNAL, CHST11, CALCOCO2, ARL6IP5, FOLR2, MS4A4A, ME3, CLEC1A, CSPG4, SGCA, ITGB1BP2, CSRP1, CADM3, LDB3, GNA14, PLEKHA4, HSPA1L, ELMO1, CDH8, CCL2, KDR, GRIN2D, PDCD1LG2, JMY, SIRT2, GNAZ, ULK2, DLG2, FCER1G, EEF1D, SPOCK2, ZFP36, MGARP, BMP6, BIN2, EEF1A2, MEOX2, CR1, LYRM1, AGTR1, FOS, SHE, RAB11FIP2, NKAPL, SPTAN1, TNFSF14, AIP, OPRD1, GBP4, ST8SIA5, TECTA, CEBPA, ATP2A3, LGI2, RBMS3, AK1, CD22, BTG1, CELF4, ANKMY2, SLC7A7, PRDM16, RAMP3, ABHD6, DGKG, CYP27A1, NDRG1, PFDN4, STEAP2, ZCCHC24, S100A6, CPNE7, PRNP, ST13, KHK, TCEA3, CRHBP, ANKRD44, PHEX, CAMK1G, NFKBIA, ZFPM2, PTGIS, COL4A3, COL11A1, ANO6, MAX, SORBS1, IGSF1, GIMAP8, PRELID2, KCNJ5, SLC2A6, COMMD6, TLX2, SMARCD3, POPDC2, MTHFR, JAKMIP2, CYBB, COX19, FXYD6, TNNC2, LST1, TNFRSF13B, RUNX1, MMRN2, COLEC12, LMO3, TCEAL4, PRELP, EFNB1, STAT5A, TMEM255A, ITPR1, IL18RAP, EPHA3, TPK1, POMC, CCL26, BEGAIN, PCP4, SKAP2, ACSS1, SLC16A2, PIEZO1, CAND2, FAM20B, CD79A, TAL1, TRIO, CLDN11, SMIM3, CAPN11, USP13, CLN5, LVRN, PRRT2, CAMLG, FEZ2, EFEMP2, FOSB, LRRN3, VGLL3, FLNC, RND1, ALOX15B, FCER1A, SLC2A5, KCNMB1, SSBP2, SETMAR, ERC2, COL14A1, PDE10A, UNKL, PDGFA, FLT3LG, SRGN, ARHGEF6, PPP1R14A, SNX33, PKD2, PEA15, CSDC2, STK10, CFD, INPP5D, HEXA, SLC9A9, CABIN1, APOD, NLGN3, PTGFR, DENND3, RBPMS, PDK4, TMEM47, ATRNL1, TNS1, FSHR, ASMT, MAOB, CASQ2, FSCN2, MAPRE3, HSPA12A, NDST1, RENBP, APOA4, ADAD2, CRIM1, SH3TC1, MYO1F, FAM168B, LXN, MTTP, LURAP1, DPYSL3, RGN, NRROS, MFNG, CTIF, BNC1, ITIH3, IGH, DUSP22, OSCAR, CASS4, CLCN6, TNFSF8, AQP11, DVL3, KAT2B, PIK3CA, CDC42EP3, VAMP5, ACACB, SEMA6C, PINK1, PCYT1B, STAR, SUSD3, PLXNA4, OLFML1, CCL21, COBLL1, ARRB1, TACC1, TNFRSF10C, DMD, MTURN, AGPAT4, YPEL4, RFX2, CPEB3, TMEM51, IGFBP6, RGS18, KMT2A, TSC22D3, PIK3AP1, ANTXR2, MTSS1, POLL, PSEN2, NECAB3, VAT1, FOXO4, ISYNA1, RASSF9, SOX15, CD68, CLDN5, THAP3, ZBTB16, TYROBP, SPSB1, RSU1, RNF182, CCL8, TMEM100, ARHGEF37, PIPOX, MAN1C1, NOTCH4, COPZ2, RAB3A, NR1H4, PCOLCE2, TNK2, ANG, ALOX5AP, KCNE4, HLA-DRA, KLHL5, HAMP, B4GAT1, TCF21, BACH2, ARRDC2, FSTL3, ABCA6, WDFY4, NALCN, HSD11B1, MGST3, MAML2, ABI3BP, CCNY, VASP, ABL2, CCDC178, ADAMTS18, NPPA, CD79B, KCTD2, EML3, BLVRA, JADE2, CITED2, ST6GALNAC6, SERPINA3, TCEAL1, CTSF, FMO2, KLHDC8A, AKAP12, CFB, JAML, VIT, BRD4, ZNF541, FRMD4A, KCNN3, TPRG1, HBZ, GAS1, SGF29, BST1, SCN3B, TBXAS1, ENDOU, STXBP1, HCLS1, PPP1R3C, ROM1, FLVCR2, CNR1, TSPAN18, SYT4, TPCN1, SYNPO2, CHRDL1, NXPH2, APOL3, CXCR6, RALGDS, MYO5A, CD48, RIMS3, SNTA1, YPEL2, REXO2, PTGES, MYCBP2, HPD, ZBTB7C, IL1RAP, ZNF385D, SIGLEC7, PLA2G2A, RABGAP1L, FAM133A, SIRPA, CAMSAP2, SLC36A4, PGLYRP1, PLA2G15, MAP1A, CACNA1H, MCF2, SLC4A3, SELE, UTF1, NID2, MPEG1, IL6, LMOD1, AAMDC, EPS8, ADIRF, SLC46A3, FTL, ZC3H6, CAPRIN2, RAB6B, FYCO1, SNAP25, SOCS3, NKX3-2, RSPO2, CLIP3, CGREF1, GIMAP6, ZDHHC19, MGP, SLC25A28, NAV3, CSGALNACT2, TSHZ2, TFPI, KCNT2, TGFBR3, PDE1C, PTGDR, FZD4, TMEM176A, TREM2, JAKMIP3, HVCN1, PLXDC2, AZIN2, GM2A, TNNT2, SPEG, MYO18A, PDGFD, ESR2, ISCU, ANK1, ADORA3, MTMR11, ELK1, MECP2, CACNA2D2, PDLIM3, PKD2L1, NRP2, SPRYD3, TTYH2, CDON, TMEM176B, FAM107A, CYTH4, CCL14, EDIL3, VEGFC, ZNF763, DIO3, ASXL3, VMO1, PHLDB2, PDE7B, FCGRT, ADAMTS1, ASAP1, SLIT3, NENF, IGDCC4, MCHR1, PTP4A3, APBB2, MAG, IL4R, CD180, MRC1, CD14, CCDC149, DOK5, AOX1, CD19, NMNAT3, MAFB, DSC3, DOCK4, CCDC110, HCFC1R1, LILRA2, CC2D2B, CEP120, UPB1, CACNA1C, TSPYL2, ABR, EMILIN1, MPL, ANXA6, NTF3, IL10RA, KLHDC1, PDIA2, KCNH2, LMNA, ALDH1A3, CACNB2, LY96, LILRB5, DENND5B, IBSP, MGAT1, EGFL7, P2RY13, SCARB1, MXI1, MAN2B1, CHST15, FCRL5, LY6H, MS4A6A, CLEC7A, SHC4, SYNJ2, PLP1, CMYA5, EFCC1, SCG2, SLC25A27, ARL4A, NFIB, PPP1R1A, F8, FCN3, KLKB1, DCLK1, FUCA1, DPYD, HOXC4, BEND4, CYP26B1, ABCB6, FGL2, BBX, LHX9, ARMCX1, ZMAT1, GFOD1, BCL11B, MAPKBP1, GPM6A, BEAN1, NAP1L1, HEG1, HECTD2, PRX, PIK3R5, FLT3, SOBP, SYNM, SH2B3, CREBRF, CD209, PAGR1, CSDE1, STEAP1B, SYNE3, TIPE2, SH3BGRL, TINAGL1, NAV1, ST6GALNAC5, GNG7, SEL1L2, PITPNM2, FGFRL1, MID2, CNTNAP4, CYRIA, TMEM245, ZNF365, COL20A1, IFIT1, TPSAB1, SLCO2A1, ARAP1, HSPB7, CBX7, LILRA6, TSHR, TFE3, MAP1LC3C, CCL19, HLA-DPB1, HDC, CD37, PML, DOCK2, LGALS2, CRYGD, NTS, PDGFB, ITGA11, FLT4, ABLIM3, NUPR1, ADAP2, FKBP9, GAS6, DACT1, CALY, LTC4S, NR3C2, GPR88, TNIK, ZNF540, SLCO2B1, VIPR2, MEIS2, TNFSF12, SLC25A23, LGR6, FOXO3, THBD, SLFNL1, JAK3, EGR1, ITSN1, LEPR, CAV2, SEMA6B, SNX29, CD63, NFIX, RUNX2, CYP21A2, THBS2, MMP2, TNFRSF17, CD53, PDLIM2, EPHB2, NCOR2, CD86, UVRAG, CCR2, GATM, AVEN, CCNG1, IL16, SYTL4, C7, ACVR2A, ARHGAP30, NFATC1, BICC1, PRKACA, TRNP1, SLC8B1, MYL9, SYNC, GGT5, FCHSD2, ANGPT1, PROS1, CCL13, PIK3IP1, FPR1, SERPINF2, CDK18, TRANK1, CPS1, CCDC85B, SLC25A34, HHEX, FGG, HFM1, MROH7, KIF5C, C1R, TPPP, SLC16A11, MMP23B, EIF2D, BATF3, HTRA2, ASGR1, ACTG2, GPR4, PDE1A, SCN1B, FAM162A, GRK5, ICAM2, IL1RAPL1, PLCL2, CFH, FCER2, APLNR, A2M, PLA2G1B, ST8SIA4, C1QA, HRCT1, MICA, ARHGAP44, CALCOCO1, KITLG, GABRG1, TMEM151A, APOA1, MKX, STOM, CEBPB, SYTL2, NR4A1, EEIG2, WASF3, IL17B, TBX1, THEMIS2, ADH1A, RAB9B, ABCA1, TNRC6C, ADM5, FLCN, CPB1, CCND3, ACAT1, INMT, CHIT1, CLIC2, TNXB, GRP, TEX2, ENO2, TGFBR2, FOXN3, MBNL3, IFNAR2, VAMP1, PPP4R4, SLC22A17, DTNA, BATF, CMKLR2, MYOM1, PROX1, ADD2, GPIHBP1, NCF2, KLF15, MYLK, C1QB, GLI2, ACTN3, ADCY5, ECM2, AGFG2, FHOD1, TACR2, VWCE, GPNMB, KLF4, COL4A6, GPR20, N4BP2L1, CACHD1, MYCT1, SLC6A16, GBGT1, COL9A3, PLIN5, FAIM2, CDC42BPA, GSTM5, FHL5, KCTD12, TPP1, MEOX1, ALPK2, RASGRP2, HCK, CPE, CDKL5, TBXA2R, LILRA5, STOX2, TLR7, EFEMP1, ECHDC2, DCN, MARCHF3, MSN, TNNT3, NR0B1, TCF15, ADCY8, CTSG, VTN, TPH1, MAPK11, S100A8, FBXL3, TNFRSF10D, GYPC, INSIG2, RFTN1, LCN10, S100A10, RHOXF1, TEF, P2RX7, FN1, GPR34, PTK2B, STARD9, RAB3C, MCTP1, APBB1, AMHR2, GMFG, RERG, SLC25A42, SSTR1, SORBS3, PLEKHA6, ANKS1B, RPS6KA6, BGN, SLC35B4, SNCG, LURAP1L, GFRA1, PTGIR, PRDM8, SLC48A1, SSC5D, PTPRB, CIDEB, ZNF483, CAVIN1, L1CAM, ANKRD50, RIN1, PLXNA2, FAM110D, RHOB, SPTBN4, LYPLAL1, C1QTNF1, NR3C1, PRKCB, SLC15A3, RSAD2, HLA-DQB1, ITLN1, COMT, GYG1, LTB4R, FABP3, CYSLTR1, OSBPL8, GCKR, MYO15A, AHNAK, RRAD, MYO1D, TMEM74B, SPTBN1, AOC3, NRN1, HLA-DOA, RPP25, PI16, HYAL1, DKK3, GPSM3, PYCARD, BHLHE22, CAMK1D, FBXL13, THSD7B, KANK3, ZNF395, NINJ1, HS3ST3A1, IL10, MFSD1, SGCE, STX11, MAPRE2, LSMEM2, CTSS, FGD2, CNNM2, FBXL22, YPEL5, CDK5RAP2, ABHD1, CLDN15, SLC23A2, SLC6A1, ATP8B4, AQP1, CTSZ, ARHGAP6, PCED1B, TNS3, GPR135, ELN, CTSL, CADPS2, HSPB2, NYNRIN, CDC42EP1, MDFI, HIGD1B, NPFF, ENG, KCNJ8, RUFY3, CHRM3, EVI2A, SUN2, LHX6, TRIL, GABARAPL1, FILIP1L, PLTP, TMEM86A, POU6F1, ADIPOQ, ZNF106, RNASE4, CYBRD1, CUL1, NRIP2, FCN1, HERC5, ART4, UCN, EBI3, FOXC1, HMOX1, CD70, HS1BP3, HOXD1, ANKRD53, PLEKHO2, FGF7, ACKR1, CCR7, TCP11L1, CCL16, PKNOX2, NXPH3, RARRES2, LRP5, GATA4, PNOC, MLLT6, SLA, HECA, MAFG, RUSC2, GABARAPL2, OSMR, BNC2, ETV6, SH3GL2, CASP4, HLA-E, ARHGEF4, ADGRL4, TSPAN2, IL7R, HIF3A, LYZ, CEBPD, SLC36A1, LPCAT4, PMP22, ANGPTL1, CMA1, PLP2, MDFIC, MYH11, IRS2, ADHFE1, KCNA5, PIK3CD, RHBDF2, PLEK, VSNL1, FER, HSF4, SLIT2, AGO1, FCGR1A, STIM2, SOD3, MPP1, CSF3R, CALHM2, SERPINE2, FHL2, CRYAB, WAS, SLC25A12, ARHGAP24, BDNF, PROCR, ASAP3, RFTN2, BCL6, FIGN, CELF2, FOXC2, MMP28, RAPGEF1, MXRA5, LDOC1, TNFSF13B, B3GALT2, RAB31, SCML4, SCN9A, ST3GAL1, NOD1, MATN2, LZTS1, CTF1, CLEC2B, GNG11, CASR, RIN3, PTPN22, FAT3, TIFAB, ADH1C, IGLON5, PPFIA2, ARHGEF28, ACOX2, DPYSL2, GABPB2, RHBG, KLHL36, PLA2G5, TMCC2, NFASC, EPHA4, INHA, NACAD, ARX, C2, CDKL2, ADPRH, MARCO, LDAF1, PIEZO2, EVC, STAT5B, C4BPB, HOXC6, ZSCAN31, BTNL9, LAG3, PARP8, IGSF21, SLAMF7, MRAS, CTNNBL1, CD59, HABP4, PRCD, XAF1, EIF4EBP2, HLA-DRB1, ADRB2, LRRC2, CELF3, UCHL1, MVB12B, NDRG2, SYF2, SNCA, FEZ1, PRDM12, SERPING1, KIF17, PGF, GPC3, ARHGEF2, SLC38A3, SLC25A37, FIBIN, SIT1, NTRK2, PTGER3, LY86, ESD, DIRAS3, SLC38A1, CD163L1, CYB561A3, SPOCD1, TBKBP1, PTPRZ1, LILRB1, CSF1R, EMP3, SHISA2, MAPK10, PLEKHM2, PRKAR1B, PITX3, TDRD1, GATA6, HOXC8, ADCY9, LRRC74A, ATP6V1B1, DYSF, IFFO1, LYL1, CCDC69, HLA-DPA1, IDS, GIT2, IGFBP5, CD84, IGK
Column: ADVS-12-2406565-s001.xlsx-Table_S6-Table_S6_The_gene_list_for_target_prioritization

Paper: PMC11792045
